Paper: PMC3532198
Gene lists read by software from the paper's tables and supplementary files (Rummagene). Names were converted to human gene symbols, whatever the organism studied; row order is not kept.

Column: 1756-0500-5-617-S5.xls-Sheet1-Unnamed_1
Caption: clustering analysis using the 47 lung tissue specific genes from TiSGeD (See Additional file **5**)  Additional file 5Table S1. The complete list of Adult Human Lung Tissue specific genes from TiSGeD having SPM ≥ 0.9. Table S2. The TiSGeD gene symbol conversion to Enterz ID  Click here for file
Genes (70): CYBB, ARTN, NDST1, GNG11, ABCA3, PTAFR, GPRC5A, CYP4F2, SIAH1, TMEM100, SCGB1A1, PTPRB, PPP1R12C, CYP1A1, CCL17, SEMA3E, SFTPD, FMO2, CD101, S100A12, CCL23, SLC34A2, THBD, TLR2, POLRMT, TPSAB1, CLDN5, RAMP3, RPL7A, CYTH3, EMP2, ACP5, CEBPZ, MUC1, PGC, CYP4F3, CXCR2, FRAT2, WASL, ADGRF5, SFTPA2, NCF2, ITGAM, GGTLC1, HMCN1, CTSE, GABRP, VIPR1, AGER, CNTN3, SFTPB, MARCO, SCNN1A, CYP4F11, FABP2, ARAP3, LAMP3, CHCHD2, UPK3B, CLDN18, SOCS3, CA4, CHI3L1, SCNN1B, CYP4B1, TPSB2, IL4, SFTPC, CLIC5, RASIP1

Column: 1756-0500-5-617-S5.xls-Sheet1-Unnamed_6
Genes (46): CD101, GABRP, RAMP3, CA4, ARTN, SCNN1B, CXCR2, SLC34A2, IL4, MARCO, CYP4B1, ABCA3, PGC, SCGB1A1, CCL23, S100A12, CLDN18, PTAFR, SFTPA2, CYP4F3, LAMP3, SFTPD, MUC1, CYP1A1, CYP4F2, TPSB2, AGER, VIPR1, CYBB, GGTLC1, TLR2, EMP2, SFTPB, TMEM100, WASL, CTSE, NCF2, FRAT2, ITGAM, CYP4F11, TPSAB1, FABP2, SOCS3, UPK3B, SFTPC, ACP5

Column: 1756-0500-5-617-S2.xls-Sheet1-Unnamed_2
Caption: representing 11 counterpart lung normal tissues were employed for analysis (Table 1). Similarly, in DDD**2**  Additional file 2Table S1. The complete lists of 76 genes from DDD1 were differentially expressed in DDD2. Table S2. The complete list of 58 genes after removing 18 genes expressed in all types of cancers from the 76 genes  Click here for file
Genes (71): NAMPT, ALDOA, RPL9, TICAM2, CRISP3, RPS3A, TMSB10, CTNNA1, MUC7, RPSA, RPL10, RACK1, TUBA1B, CYBRD1, TNFRSF1A, SFTPA1, FN1, TPI1, RPL8, COL1A2, API5, PRKAR1A, COPB1, PROM1, TGM2, PDK4, RPS20, EHF, UBB, FTL, LDLR, SLC2A3, CFH, TFPI2, PRR4, COL1A1, ADH1B, TXNRD1, TMSB4X, ACTG1, UCHL1, RPL3, RPL13A, GAPDH, KLK3, TUBA1A, ALDH1A1, RPS4X, ELAPOR1, NET1, APLP2, LTF, IGL, AZIN1, NT5C2, RPL7A, DMBT1, CP, PPIA, EEF1A1, RPS3, DEPP1, RPS2, FOSB, RPLP0, CSNK1A1, FOS, NCOA4, HIF1A, FTH1, HSPA1A

Column: 1756-0500-5-617-S1.xls-Sheet1-Unnamed_6
Caption: differentially expressed genes, two Unigene pools (A and B) were constructed (See Additional file **1**)  Additional file 1Table S1. DDD1- The complete list of differentially expressed normal lung tissues (11 libraries) and other normal tissues (251 libraries) with their fold change and transcript frequency values of Pool A and B. Table S2. DDD2- The complete list of differentially expressed normal lung tissues (11 libraries) and lung cancer tissues (8 libraries) with their fold change and transcript frequency values of Pool A and B. Table S3. The DDD1complete conversion list of unigene identifier to Entrez gene id. Table S4. The DDD2complete conversion list of unigene identifier to Entrez gene id  Click here for file
Genes (474): CAVIN1, TC2N, RPL18, SPP1, RPS20, CALM2, SLC6A4, CCDC17, RTN1, POF1B, GPM6B, MAFF, RPLP2, DDX3Y, CSDE1, CALR, CD302, RPS8, TPT1, PGA4, SEC31A, KLK2, NEFM, TG, MAP3K19, KRT8, SLK, ALDOC, PLEKHB1, EHD2, CLDND1, RPL13, GPD1L, HSPA6, HSPA1A, ATP12A, CIMAP3, GPX3, CEACAM5, C6orf58, RPS17, LDHA, LRIG3, ATP6V0A1, RPL13A, CAMKV, F13A1, SOD2, C1S, GAPDH, ALDH1A3, PEX13, SCARA5, PGA3, CTNNA1, TF, TMEM100, SFTPA1, SPARC, FBXL3, CD200R1, SLC44A4, CYP17A1, TSPAN19, CLXN, EPAS1, ERAP2, ACTB, GH1, PEBP1, EHF, SARNP, CYP4X1, CLDN1, TNFRSF19, GRM3, HDLBP, TUBA1B, DYDC2, TMC5, RPL35, RHOA, NAA50, EIF5A, RPL30, AQP3, UCHL1, FAM216B, SAMD12, BPIFB2, NEFL, VEGFD, TNFRSF1A, RTN3, RPL8, FRMD4B, TFPI2, FOS, RGS1, CP, CLCA2, GDI1, SLFN13, ATP1A3, PLEKHG7, GNS, WWP2, ABCD3, CRYAA, SCNN1A, MTF1, SFTPD, PHF7, LIPF, VIM, APLP2, CPD, TNNI1, SEMG2, UBB, GRN, KRT12, GNAS, ACTG1, HBG2, CPLX2, ELF1, FMO2, RPL28, ELF3, SYT4, ACO1, SLC5A1, SUSD2, LDLRAD1, EHD1, RND3, AGER, SLC5A8, PSG4, ATP6V0E2, FMO5, KRT13, HYOU1, DDX5, NCOA4, P4HB, SLC2A3, SLITRK6, F11R, KIF1A, RPS4X, FTL, LOXL2, PITRM1, GFAP, JCHAIN, NT5C2, DNTTIP2, SLC1A2, MYL2, ALCAM, RPH3A, LYZ, CGA, UMOD, DNAH12, MATN1, MUC7, CPA1, DNAI4, ADAM12, GP2, RPL18A, RPS15, NUP62, ZFP36L1, CYBRD1, FSTL1, LOXL4, SV2A, SND1, THY1, F3, ADH1B, NSF, CSRP1, GANAB, ARPP21, BHMT, GPRC5A, THBS3, CPB1, CAMKK2, APOE, ADGRF1, PRKAR1A, RPS29, PDE4D, THBS1, TXNRD1, KPNA2, LRRIQ1, AZIN1, ACSL1, PRKCZ, CD55, STOML3, RPL3, RPS23, SPAG17, RPSA, AIDA, SERPINB4, PUM1, TMSB4X, ALDOA, MAPRE2, TNFAIP3, ATP5F1A, A2M, GABBR1, GALC, TEKT1, STAR, HHAT, RPL37A, CTNNB1, TCF4, IRF6, MBP, SH3BGRL2, ITGA5, HSPA2, RHPN2, SERPINB3, SH2D4A, MOV10, SFTPB, DLC1, GALNT3, NR4A1, CAV1, BDKRB2, RSAD2, CLIC4, NAMPT, CRYAB, RPS9, PRM2, SERF2, NKX2-1, MS4A8, LDB3, MYO1C, PSG1, SLC6A14, RAB10, ELN, XAF1, FOSB, AFP, MOBP, PROM1, APLP1, TSPAN7, PAQR6, ALDH1A1, CORO7, FN1, TMSB10, IRAK3, RPL37, PSG3, PDK4, UTRN, AQP1, LTF, POMC, CYP4B1, MAG, NET1, CYP11A1, PRL, CYP19A1, RPS18, PRNP, DUSP6, COPB1, FCN3, H4C3, RPL31, CYP21A2, CSH1, RPS3, PIGR, TUBB2B, CRISP3, H2AZ1, B3GNT5, DLG5, NDRG4, NAPSA, STMN2, NCAM1, MB, COL1A1, GNE, STMN1, ABCA13, UBC, MCFD2, SLC33A1, RPS2, MLC1, CKMT1B, ENO3, CLU, FAM107A, MAEL, KRT1, TRIM26, PPIA, HBA2, CDHR3, REG1B, PRKAA1, QDPR, RACK1, REG1A, DLK1, NSG1, RPLP1, COL1A2, ENO2, TICAM2, SLC15A2, CANX, HIF1A, COCH, B4GALT1, RPL10A, WBP2, ATCAY, EXPH5, ELAPOR1, OXR1, CNP, APOL1, ECT2L, LPO, ADIPOQ, ICAM1, CKM, CD4, TNNC2, KLK3, PTGDS, PAM, AGT, AP2M1, PTMA, CALCRL, GPM6A, GPX8, LAMB2, C1orf116, DEPP1, DDR1, FTH1, ALDH18A1, LDLR, PLP1, RPL9, CKB, DDX3X, TBL1XR1, MPZL2, NSG2, GABRP, TSPAN5, CSH2, CRYBB2, SERP1, TPI1, CSNK1A1, PRSS1, KRT7, NDRG1, PNLIP, CA1, SAXO2, ERN2, ACRBP, FZD6, ADH7, LDHB, CFH, RPL36, VWA5A, HBB, CD44, RBM47, EIF3L, SNAP25, B2M, ATF3, VCP, CYFIP2, SLC34A2, WDR49, RPL10, CD74, TENT5C, PRDX2, GPI, SEC61A1, DES, GALNT4, TCP11, CD83, CYP1B1, SLC1A3, EIF4G2, TGM2, CDH1, RPS3A, EEF1A1, API5, RPL7A, LARS1, HSP90AA1, SERPINH1, DUOX1, MLLT11, CLDN12, DMBT1, SELL, FLNA, TTN, PODXL, MET, BIRC2, TUBA1A, ACTA1, SERPINA5, CSF3, PRR4, SPOCK1, ERMN, STXBP1, PKM, RPLP0, ALB, NT5E, GCLC, PLEKHS1, RPS27, PALM2AKAP2, SH3GLB2, RPS6, PRSS23, PLS1, APOL3, MAGT1, ERAP1, HADHB, CA3, RHO, UNC45A, ENG, CAPN2, VTCN1, WARS1

Column: 1756-0500-5-617-S1.xls-Sheet1-Unnamed_15
Genes (175): RPL14, TCF21, SERINC1, PROM1, MMP2, TAGLN, RPL4, FTL, PKM, RPL5, FLOT1, GABARAP, TUBA1A, HLA-A, CD99, LRP10, KLK3, KRT5, PLAT, IGFBP4, AP2A1, NCOA4, RPSA, COPE, UBC, LTF, HSPA1A, SFTPC, NIBAN2, RACK1, CD81, TFPI2, ATP6V0E1, CFH, CTSD, RPL23A, RPS11, MYL6, ACTG1, IFITM3, RPS4X, FTH1, DAZ1, MAT2A, KRT4, RPL7, IER3, GPX1, BAG6, TGFBI, PRPF6, CSDE1, TIMP1, LGALS1, COL6A2, GAPDH, RPL8, TICAM2, RPSA2, NDUFB8, PRR4, LDLR, COL1A2, C1RL, LGALS3BP, TMEM115, DDX5, IGL, APLP2, EIF3K, CDKN1A, MUC7, BCAR1, ADH1B, CKAP4, UCHL1, PPIA, DEPP1, EIF3B, ARHGAP1, EHF, CFL1, DMBT1, MRPL41, CAPNS1, PSMD2, ITGB5, ANXA2, RPL10, FOS, AZIN1, SNRPC, SYVN1, SRPRA, POFUT2, CP, TXNRD1, TPP1, PRDX1, HIF1A, RPL13A, CYB561, UBB, RPL3, LRRC41, RPLP0, RPS3A, NCSTN, CTNNA1, RPL9, SQSTM1, RPS10, KIAA1191, CYBRD1, ATP6V0C, PSAP, NT5C2, HSPA8, MAP1B, MAGED1, CRISP3, RPS3, ALDH1A1, TNFRSF1A, FOSB, VASN, RPL6, SLC2A3, TPM2, VIM, TPI1, RBMX, CD63, FN1, TMSB10, GAS6, IRAK1, RPL23, TGM2, NNMT, UBA1, ALDOA, CSNK1A1, NET1, PRKAR1A, GDF15, RPS20, TUBA1B, CHPF, HLA-DRB1, EEF1A1, SPARCL1, ADAMTS8, API5, SCARF2, COPB1, MYL9, SF3B2, COL1A1, EIF4G2, SFTPA1, QSOX1, FCGRT, ACP3, CLIC1, RPL7A, IGFBP5, PDK4, PVR, EEF1G, TMSB4X, RPS2, PLAU, NAMPT, ELAPOR1

Column: 1756-0500-5-617.nxml--DDD2
Caption: Entrez, the 58 lung tissue specific tumour genes were reduced to 38 genes (Table **2**)  Lung cancer signature biomarker clustersGene SymbolUCHL1LTFTUBA1BRPSARPL9TMSB4XCOPB1API5NT5C2CPNPRKAR1AFTLCOL1A2GAPDHIGKCALDOACOL1A1FN1TGM2FOSCTNNA1FOSBAPLP2NCOA4HIF1AAZIN1EHFTICAM2NAMPTTNFRSF1ADMBT1CSNK1A1TFPI2RPL10SFTPA1KIAA1324CRISP3NET1
Genes (37): EHF, FOSB, NET1, SFTPA1, COL1A2, NCOA4, NT5C2, TNFRSF1A, GAPDH, FOS, NAMPT, TICAM2, TMSB4X, RPSA, TUBA1B, RPL9, CTNNA1, API5, CPN1, LTF, RPL10, FTL, COPB1, CSNK1A1, AZIN1, TGM2, HIF1A, TFPI2, UCHL1, ALDOA, COL1A1, APLP2, DMBT1, ELAPOR1, PRKAR1A, CRISP3, FN1
